Paper: PMC10891378 (part 1 of 2)
Gene lists read by software from the paper's tables and supplementary files (Rummagene). Names were converted to human gene symbols, whatever the organism studied; row order is not kept.

Column: tau-13-01-91-supplementary.pdf-0-AKI-related_genes
Genes (44): CFH NPM1 PAX2 MUC1 IL6 REN CEP290 DNMT3A CEBPA HNF1B KRAS HMBS TP53 COL4A5 IL1B JAK2 TNF ALB PKD2 FLT3 PTEN ACE THBD GATA2 ETV6 BRCA2 PKHD1 KMT2A WT1 LCN2 CRP IL10 PKD1 STAT3 GANAB TERT RUNX1 TSC2 RANBP2 GATA3 UMOD CPT2 NSD1 KIT

Column: tau-13-01-91-supplementary.pdf-1-MIR15A
Genes (45): CFI SLC22A12 ICAM1 APOE VEGFA VHL NPHP3 NBN HAVCR1 CXCL8 ACTB PBX1 IKZF1 NUP214 MEFV RARA STAR TGFB1 AGTR1 TSC1 INS IFNG BCOR SETD2 ABL1 MTOR PAX5 GATA1 F2 IDH1 TLR4 CASP3 MPO CDKN2A PML TET2 SETBP1 ALG9 CC2D2A DZIP1L MYC CCL2 HLA-DRB1 DYNC2H1 EPO

Column: tau-13-01-91-supplementary.pdf-2-MIR223
Genes (44): HMOX1 IL18 BRAF IL2 AKT1 MMP9 CTLA4 BAX GNB1 SERPINE1 ADAMTS13 PICALM STAT5B MTHFR IDH2 HNF4A LPIN1 HLA-B CTNNB1 ZBTB16 CREBBP MKS1 AGT HLA-A COPA NOS2 DDX41 NPPA SLC2A9 C3 DNAJB11 MAPK1 HP NOS3 ABCB1 NPHS1 NPHP1 LPP DNAJC21 TTC21B CD46 CST3 CCND1 COL4A4

Column: tau-13-01-91-supplementary.pdf-3-GPT
Genes (44): CSF3 PTPN11 RET B2M DSTYK F3 HNF1A RTEL1 SPP1 HPRT1 EGFR TMEM67 GLIS2 CHEK2 BICC1 CASR INVS EDN1 CRLF2 VWF TTR CSF2 NPHP4 XDH IL4 EP300 HIF1A NPHS2 CFTR IRF3 AQP2 EGF NPPB SOD1 FLT1 IGF2 ELANE IGF1 PIK3CA BCR MME BCL2 ATM FN1

Column: tau-13-01-91-supplementary.pdf-4-WDR19
Genes (40): PPARG MDM2 IL17A NEK8 COL4A3 CDKN1A JUN F5 FGF23 APRT PTGS2 FIP1L1 MB FAS DGKE U2AF1 FGFR1 APOL1 CFHR1 LRP5 FLCN ENG GDNF VCAM1 NRAS BDNF PRKAR1A ITGAM HLA-C CFHR5 HGF CCN2 SELP IL1RN NOTCH1 ASXL1 HRAS FBN1 MYH11 IL2RA

Column: tau-13-01-91-supplementary.pdf-5-HFE
Genes (45): NTRK1 STAT1 IFT172 SAA1 SEC63 IQCB1 FASLG TLR3 ELN TGM6 SLC12A1 ENO2 CFB IFT140 PIK3C2A NOTCH2 SERPINA3 ERCC6L2 NUMA1 NAGLU NFE2L2 PLG CXCL12 VDR MYB SLC26A1 HMGB1 FOS CLCN5 CCR5 FGF2 SERPINC1 MIF ALAD THPO APOA1 PRTN3 SELE GLS CDKN1C IL3 PLAT LRP2 MET CLCNKB

Column: tau-13-01-91-supplementary.pdf-6-CD4
Genes (46): SLC34A1 WNT4 SALL1 BMP7 ACE2 CFHR3 G6PD ALDH2 JAK1 ADIPOQ NUP98 CCL5 SLC17A5 BCL2L1 TLR2 NRIP1 KNG1 COMT IFNA1 RUNX1T1 MECOM NLRP3 ANKS6 INPP5E CXCR4 TCF3 AHI1 PARP1 TBK1 LEP FCGR2A CDKN2B SLC4A1 FAT4 AVP TF OFD1 CALCA TNFRSF1A FOXP3 CCR6 GSTM1 AQP1 IL1A CD34 CAT

Column: tau-13-01-91-supplementary.pdf-7-BRCA1
Genes (43): POLG CXCL10 HBB MYH9 ABCG2 BSND RINT1 SLC13A3 KITLG AGER RAD51 CAV1 MKKS AQP4 SST S100B RPGRIP1L CD36 GPC3 ADM NABP1 PRKCSH ABCC1 FHIT ABCC8 SF3B1 C4A SMARCA4 PTPRC CDKN1B TBL1XR1 FGFR3 MMACHC IRF2BP2 GFAP KIAA0319L AGXT RYR1 SRC PDGFRB EYA1 CLCNKA CASP8

Column: tau-13-01-91-supplementary.pdf-8-MPL
Genes (45): OCRL ANPEP MBL2 FANCC CD14 PMP22 CYP3A4 XIAP ROBO2 SEPTIN9 ERBB2 CD44 SPTAN1 CALR KAT6A ITGA8 TRPV4 GSTP1 MAPK8 COL4A1 MMP1 MMP2 ANXA5 FABP1 TRIP13 GPC4 LMX1B MYLK HLA-DQB1 BMP4 AVPR2 KL SLC12A3 JAK3 NCAM1 NOD2 ITGB3 NF1 ADA CSF3R CDH1 PTX3 CYP3A5 LPL CD79A

Column: tau-13-01-91-supplementary.pdf-9-STAT5A
Genes (46): SET MYCN ITGB2 KCNJ11 CHAT SBDS RBP4 PDGFRA SLIT2 MAPK3 GAPDH GP1BA SMARCB1 ERBB3 POMC CPOX TMEM231 SLC25A25 IL6R CFHR2 HADHA PRKCD NGF FGFR2 GGT1 VIM ESR1 ALPL DICER1 FGA IFT88 ADRB2 NEK1 PTPN22 HSPG2 ROBO1 INSR IL7 KDR RETN FANCA FOXP1 EDNRB HAVCR2 CP SDHB

Column: tau-13-01-91-supplementary.pdf-10-ENPP1
Genes (42): IL1R1 NR3C2 TNNT2 IFT80 ADA2 GLA PECAM1 CD40LG YWHAE CYCS TMEM216 GRHPR IL7R IGHMBP2 CSF1 GNAS APOB SEC61A1 RAF1 SLC9A3 CDK4 GHRL MBP LIFR SLC22A6 RUNX2 BMP6 MECP2 MMP3 IL15 SIX1 KMT2D ATRX PMS2 TIMP1 SERPINA1 CBL TNFRSF11B PRL KMT2C CASP9 TRAF3

Column: tau-13-01-91-supplementary.pdf-11-BBS1
Genes (45): ADORA2A GRIN2B ALG8 CUBN LMNA PPOX GRIN1 APC ITGA2B LIG4 PON1 MT-ND1 SLC6A4 TRPC6 H2AC18 IRF5 FCGR2B NIPBL NR3C1 PROM1 IL13 FANCD2 SLC22A5 DNMT1 PYGM NOTCH3 RPL5 SDCCAG8 BBS4 SCN1A LIPC OGG1 EBF3 PTGS1 ALMS1 EPOR ABCC2 MAPK14 PRF1 MRTFA SHH SELL CD8A CD40 GJB2

Column: tau-13-01-91-supplementary.pdf-12-LGALS3
Genes (42): CEBPB G6PC1 ATP6V1B1 FAH CREB1 MAP2K1 ARG1 PDCD1 C4B HOGA1 SFTPC WDR35 TNFSF10 TCTN2 MCL1 TNNI3 ADCY10 BCL6 BGLAP EZH2 SERPINF2 NOX4 IL5 FANCL GBA1 IFIH1 HDAC8 SLC2A2 CD2AP UPK3A MEN1 MSH2 SPINK1 XPNPEP3 PTH AGTR2 TPMT CYP1A1 INF2 CD33 SFTPB CTSB

Column: tau-13-01-91-supplementary.pdf-13-FCGR3B
Genes (44): HSD11B2 TRIM28 IGFBP3 AMBP ANGPT2 LBP FBXW7 BIRC5 APP RARB SYK SIRT1 FGF7 NBAS SMAD4 SAMD9L CYP27B1 SLC2A1 HAX1 B9D1 HAMP STAT2 ALOX5 LDLR LTA CD274 HSP90AA1 ATP7B SLC5A2 BCL10 CACNA1S HSPA1A WNK1 CYP2E1 SOD2 CCL3 NQO1 TICAM1 NR1H2 ITGB1 PRPS1 CXCR3 LEF1 JAG1

Column: tau-13-01-91-supplementary.pdf-14-CDK1
Genes (44): ABCA3 PLA2G2A PRODH HLA-DQA1 PAX8 HDAC9 CCND2 CCL11 RALGAPA1 MT-ND4 TFRC EGR1 SREBF1 NPY LRRC56 FANCG RBM15 SLC3A1 EIF2AK3 GCK HLA-DPB1 NFKB1 DNASE1 AUTS2 CR1 TNFRSF1B F8 RB1 CSF1R PLA2G7 GLIS3 PLAUR STIL PLAU BRD4 ZNF423 FLI1 KRT18 RAD21 HLA-G CYP2C19 REST SALL4 POU6F2

Column: tau-13-01-91-supplementary.pdf-15-SFTPD
Genes (42): GFI1 CDK6 ICOSLG NOS1 EDNRA MYD88 CD28 IGF1R FANCE CLDN16 F10 CDH2 SLC7A7 ERCC6 PALB2 LYN CDC73 AQP3 GLI1 PBRM1 MT-CYB GCG CDK2 KAT6B PTCH1 LEPR SLPI SRSF2 RPS19 HMGCR FOXO3 PIK3CG DRD2 PLA2G6 DDX3X IL2RB SLC22A2 SPI1 MT-CO3 DNTT ZEB2 XRCC1

Column: tau-13-01-91-supplementary.pdf-16-CYP2D6
Genes (45): SCT CYP2C9 SOX9 FH KCNQ1 PPARA CORIN ASS1 SOX11 GJA1 F7 IFNA2 MMUT SMPD1 PRDM16 CTNS TNFAIP3 SMARCAL1 B9D2 C5 HOXA9 BLK FANCF NHERF1 FANCI TIMP2 CXCL9 PAX4 AHSG HSPA4 TCF4 MAPT SLC19A1 CASK TCTN3 GSR SIX2 LIF RAI1 KCNJ1 FANCB ITGAL MEIS1 STAT4 BCL2L11

Column: tau-13-01-91-supplementary.pdf-17-TBX1
Genes (44): SLC5A1 KDM4C HDAC1 TEK MT-ND2 ERCC4 THBS1 LBR TOP2A PDGFB TNXB IL6ST MITF ARID1B PTPRO HSPB1 TUG1 KRT7 CD7 CCR2 TJP1 SLC6A19 CPLANE1 TNFSF11 WFS1 TOP1 LPA SCGB1A1 KRT8 ITGA4 RPS26 ECE1 DEK TCN2 SDHD CD38 HDAC6 EVC2 LDHA CASP1 HDAC4 SAMD9 NGFR PRAME

Column: tau-13-01-91-supplementary.pdf-18-BAAT
Genes (40): SMC3 MGP GC ACP5 RHOA HLA-DPA1 STXBP1 CLTRN TYMS RNLS ETS1 ANGPT1 CTSG PRKCA CCK TRB SCN9A LMO2 COL3A1 APAF1 CFHR4 LTF GZMB SQSTM1 IL33 IRF1 PIGA ADD1 RPS6KB1 TKT SCNN1A IGFBP1 RPS14 CDH16 POGZ GATM MAPK10 CBFA2T3 RTN4R SFTPA1

Column: tau-13-01-91-supplementary.pdf-19-GSTT1
Genes (45): UROD NDUFS2 SDHA MT-CO1 SOCS1 GPX3 PF4 COQ8B IGFBP2 COL1A1 CLEC12A OLR1 TCIRG1 SLC37A4 ALK HMGA2 RPL11 CD80 PAX6 DKC1 DPP4 NDUFAF6 FLNA DYRK1A GHR GLI3 DHCR7 CTCF CSPP1 KDM6A AFP SCNN1G IRAK1 CD19 PRKD1 ERCC2 PTHLH SCN2A TMEM237 TNFRSF10B IQSEC2 PRKN TGFB2 ANKRD26 CLU

Column: tau-13-01-91-supplementary.pdf-20-CASP10
Genes (40): LAMB2 CXCR1 UNC93B1 MLLT1 HSPA8 BDKRB2 CDKL5 PDPN RAD51C TNFRSF8 EIF4EBP1 SLX4 TP73 THY1 CDKN2C LOX ABCB4 BMP2 CXCL1 BBS9 GYPA CD86 NAMPT PKHD1L1 GSN GDF15 RPL15 NFKBIA CCL4 PDX1 NDUFS4 CD55 EPAS1 HSPD1 BSG DMD IL11 CXCL2 SP1 SCARB2

Column: tau-13-01-91-supplementary.pdf-21-TTC8
Genes (42): DEAF1 SLC4A4 MT-ATP6 CLCN6 CRKL GH1 UTS2 LCK RPS28 ARL13B HTR2A EHHADH FCGR3A SH2B3 NTRK2 CETP CYP11B2 HADHB MPZ ACHE MBTPS2 RNASE3 ETFDH FOXO1 WNT9B NEU1 SMAD3 LCAT COLEC11 MT-ND5 CX3CR1 IL3RA YAP1 XRCC4 PCSK9 IRS1 GREM1 PIK3R1 KIR3DL1 FCGR1A UCP2 NEK9

Column: tau-13-01-91-supplementary.pdf-22-TP63
Genes (41): BTK PHF6 BMI1 ETFB STK11 CDKN3 SDHC SFTPA2 TREX1 PTPA PMM2 KAT5 IRF8 NTRK3 PPARGC1A BLM FXYD2 AMACR DCK LAMC2 FABP3 S100A9 TLR5 UCHL1 CDC42 BCS1L SOX17 SCNN1B BUB1B CRH TNFSF13B TFE3 GCDH WNT5A SMARCC2 XRCC2 RAC1 PRSS1 GNB3 PPP3CA S100A8

Column: tau-13-01-91-supplementary.pdf-23-ACTC1
Genes (42): CHEK1 MTR SOX2 EVC MOCOS PSAP AKR1B1 MMP12 KCNJ10 MUC5B C5AR1 F9 AKT3 RPS15A CXCR2 SYNPO TGFBR2 SOCS3 RAG1 FGF10 IL18BP PHEX SOST PGF TNFSF4 TXN ABCC4 MVK NCOR2 ETFA SRP54 ARID1A CHD7 TFAP2A TAC1 F12 KLRK1 DYNC2I2 PLEC IFNB1 RUNX3 ITGAX

Column: tau-13-01-91-supplementary.pdf-24-RPL35A
Genes (41): DSP NAT2 CACNA1A CD209 KCNN4 MT-ND3 SAA4 ACAD9 CISH FLII CYP24A1 SMC1A TREM1 CCNA2 PAPPA CUX1 MT-ND6 SON IKBKG FANCM TGFB3 PDGFA STOX1 TSPO NCOR1 LMO1 TGFBR1 GSK3B AXL RPS7 SLC22A8 CR2 IGH ARL6 CNR1 RPL18 HCRT DNMT3B SIGLEC5 CD22 NEUROD1

Column: tau-13-01-91-supplementary.pdf-25-ITGA6
Genes (42): IFT122 CYP2B6 UGT2B7 ANLN CDA APOH PCK1 PODXL MAP3K7 PIK3CD MFN2 TLR9 CD163 CAMP KIAA0586 DHFR ITGB4 VIP ADCY6 AOC1 SOD3 SLC6A8 RARS1 BRIP1 FUT4 APOC2 TANGO2 CCR1 MEF2C PTGDS OCLN SLC15A2 IRF4 TSPAN7 ACKR1 ALPP FECH SLC9A1 NPC1 LAMA3 CYP11A1 SMAD2

Column: tau-13-01-91-supplementary.pdf-26-NCOA2
Genes (44): ODC1 MAD2L2 KLF4 TRPV1 PTPN6 LIMK1 CD2 PARN MAOA MAPKBP1 PCNA CASP2 CIITA NTS IL4R SHANK3 FAM13A KIF1A RELA CTSD ANXA2 KCNAB2 CCNA1 DAPK1 OPRM1 SGK1 COLEC10 CHRNA3 TNFRSF9 FGF8 CLDN19 RTN4 SUFU MMP8 CD5 KCNJ5 SCYL1 ARX CD47 MASP2 MAGI2 KCNE2 PLCE1 P2RX7

Column: tau-13-01-91-supplementary.pdf-27-POU5F1
Genes (41): NKX2-1 CCN1 CYP1A2 GATA4 NFIA ITGA2 NPPC TRD CDK5 MMP7 FGB PPBP ACADS KCNA1 HOXD13 CHI3L1 IDO1 DLL1 IGFBP7 EZR EHMT1 GAST SYNGAP1 RPL35 SNRPN KIF3A RETREG1 TGFA SEMA3A KCNA2 CFP GP1BB FGF20 PEX6 TH PPIG ALDOB SKI CEP57 MAFB CHGA

Column: tau-13-01-91-supplementary.pdf-28-VAV1
Genes (44): WAS EIF4E NES CYP1B1 ABCC3 UGT1A1 CEL NDUFV1 GRIN2A KRT19 SLC6A3 RASSF1 HDAC2 MTAP STX1A USH2A PRKCB SLC12A2 RIGI SCN11A WRN TRA TGIF1 GUSB LACTB DES ADAMTSL1 SOX10 IL12B MTM1 CD59 SLC1A1 NR1I3 KCNQ2 APLN HBEGF TCF7L2 P2RY12 PRAM1 CHUK FOXC1 WWOX SDC1 HPX

Column: tau-13-01-91-supplementary.pdf-29-LOC107032760
Genes (41): AFDN EIF2AK2 KCNB1 C1S NRP1 BBS7 IL23R MPV17 GABRD CLTC FADD KANK2 ARHGDIA APEX1 CASP7 AKT2 ATP12A ARG2 VANGL1 SF3B2 NUP107 IL1RAPL2 GAA ADORA1 NR0B1 CD81 SAA2 EFL1 ABCA1 CSF2RA DAAM2 XPO1 TPO IL36RN RXRA IRF7 VEGFC CABIN1 IFT20 PAFAH1B1 IL22

Column: tau-13-01-91-supplementary.pdf-30-SLC22A11
Genes (41): ITIH4 BCHE VTN AR GRB2 HSPA5 MYOCD CLDN2 KRT20 PAH DDAH2 FLNB SOX4 TG CD151 F2RL1 SNCA TNC ACTG2 EWSR1 MAG SURF1 CD24 BSCL2 CYS1 GP9 TGM2 DUSP1 PIK3R2 ARVCF ACP1 NCF1 SUZ12 S100A1 ABCC6 MYOD1 CTSL TNIP1 CHRM3 BDKRB1 DACT1

Column: tau-13-01-91-supplementary.pdf-31-LYZ
Genes (43): ATF3 FABP2 MX1 CLDN1 OTC HERC2 OCA2 NR5A1 KIF1B NT5C2 LAMA2 OPTN MLXIPL FLRT3 E2F1 ABCC5 NDUFAF1 CDH5 APC2 GAL HPSE2 SNAI1 PSEN1 SYP ABCG5 PSMB9 FOXE3 REG3A FLT3LG PNP PLK1 GGH SCN8A OXT DCN PUF60 ATRIP ADAMTS3 CTTN DPYD ZAP70 NTN1 HTR1A

Column: tau-13-01-91-supplementary.pdf-32-F11
Genes (43): SPOP INPP5D GLI2 SIM1 MMP14 DEFB1 FLT4 SCN1B CDH23 DUSP6 PCCB ALDOA VANGL2 AOPEP CCND3 PLCB1 RPL36A-HNRNPH2 TRPM3 GPX1 CYP26A1 LUC7L2 IL9 TREM2 NME1 LEMD3 UBD TRAF6 CDC25A ALOX5AP ATP1A3 CYBB ZMYND11 IFNGR1 NDUFAF2 FIBP HTR3A CD247 BIRC2 FYN STN1 DDIT3 PIK3CB NOS1AP

Column: tau-13-01-91-supplementary.pdf-33-PC
Genes (41): PRSS2 ID2 HMGCL SCO2 ERCC8 UQCRFS1 ESCO2 CPB2 TRIM32 S100A12 MLF1 PCCA PARK7 ABCB11 POR HOXA7 ADCYAP1 IL12A ATP1A1 KDM1A CLEC7A SATB2 NPR1 SGPL1 EMP2 FMR1 GYPC IKBKB PEX5 PLA2R1 SRCAP TMEM126B NINJ1 UFD1 APOC3 NR1I2 KRT14 AFF4 CYBA COL18A1 AGPAT2

Column: tau-13-01-91-supplementary.pdf-34-TRIM8
Genes (43): FOXRED1 AVIL COL14A1 ERAP1 DNM1 ITGA5 IL18R1 FES UGCG PMAIP1 RREB1 LAMB3 COQ2 UBE3A ELP1 JMJD1C EPX ID4 ITGA3 MDK CXCR5 DPAGT1 HBA2 CLCN7 KIF7 GP6 KIR2DL3 EPHX2 TINF2 RPL10 DIPK1A ATP2A2 IKZF3 KYNU FTO PRKCZ COL5A1 POSTN AIF1 CSPG4 GRIA2 PIGQ ITPR3

Column: tau-13-01-91-supplementary.pdf-35-NDUFAF3
Genes (43): EPRS1 NAGS SLC25A15 PROCR PTGER3 CBS TSLP IRS2 ID1 ASNS SPRY2 SMN1 ATG7 NSUN2 SLC2A4 NDUFS8 SULT1A3 NDUFA13 ORM1 AKR1A1 RRM2B CDX2 SLC6A20 SERPING1 COL4A6 SLC22A4 GSTA1 NANOG HCK DCHS1 FLG CLDN4 DIABLO TYROBP RASGRP1 AIRE EPHX1 GFI1B PNKP ABCD1 BAZ1B ANKK1 CYP17A1

Column: tau-13-01-91-supplementary.pdf-36-CCR7
Genes (44): ACTA2 GTF2I FABP12 ASL RAB8A EDN3 MCCC1 ATP11A TFEB RHO KIF12 MKI67 HRH2 GALK1 NDUFA1 PXN ROR2 ACADVL RPS20 MST1 HDAC3 CD69 H3-7 C1QA BHMT SETD5 FPGS CPT1A WWTR1 H4C1 GAD2 APBB1 NDN CD9 TLE1 RPS27A WNT11 UBE2L3 SKIC2 IL17F ITPR1 PTGIS HADH NLRP1

Column: tau-13-01-91-supplementary.pdf-37-GNRH1
Genes (42): FKBP1A PGR FHL2 TNFSF12 TCF20 KLK1 FGF1 BAP1 CEP41 EVPL NR1H4 OSM F2R NAT8 PTH1R CFLAR STAG2 NR4A1 MAX GALC TINAG DARS2 PSMB8 SIK1 RTN4IP1 NTF3 CALB2 PDE4A CNOT3 ALDH1A1 OLIG2 ILK BNC2 NAXE DPP9 NCOA3 MASP1 PSTPIP1 TMPRSS2 RASA1 ADRB1 PCSK2

Column: tau-13-01-91-supplementary.pdf-38-CTDP1
Genes (46): OGA STC1 BCORL1 HNMT CXCL16 GPHN ARID2 PROC CA9 CHKA NDUFA6 BHLHE40 CRHR1 VPS33B ADAM17 ASIC1 NLRP12 RBP1 SERPINB2 PLXNC1 CRYAA SUMO1 MLH1 CA2 CFL1 BPI BAD SLC17A1 SHROOM3 KIRREL3 NEFL ENPEP ATF2 F13A1 PTPN2 GRP LOC102723407 MED13L ERG TYK2 TET1 CD68 PTK2B ACADM PDE4D MNX1

Column: tau-13-01-91-supplementary.pdf-39-MIR29C
Genes (44): TIRAP DPF2 GFRA1 MTRR DDC AIFM1 TCF21 PTPN1 GLUL SCARB1 MAPKAPK2 BLNK FTH1 BCL2L2 NUDC CNTF IL33R MYOG HOXB7 SLC8A1 PRDX1 AOC3 TERF1 TIMP3 NUP133 DDR1 NR5A2 SLC25A13 DKK1 SH2B1 MFSD2A STS CHN1 AURKB FOXC2 SMARCE1 GRIA3 IL16 RBM8A SLC25A22 COL2A1 ENO1 STXBP2 FURIN

Column: tau-13-01-91-supplementary.pdf-40-KEAP1
Genes (43): SI SLC26A4 SLC4A2 PDE5A PVALB NUP205 NCR1 TACR1 SLC29A3 NRG1 WRAP53 HGD NDUFS1 VKORC1 RFC2 MAPK9 CHIT1 IL23A SCN5A CYLD CALCRL GAD1 GLUD1 CADM1 FOXM1 CLEC4M GNA11 SOX18 STARD3 KRT5 HBG2 PI3 DPEP1 SPTLC1 ALDH5A1 PEX2 EPCAM SH2D1A ERN1 NAA10 SUOX WAC KLRC1

Column: tau-13-01-91-supplementary.pdf-41-NDUFS3
Genes (44): DYSF IL21 CCNC CD200 KMT2E ALOX12 AGXT2 PXDN PTPN3 CTRC BTD VPS33A TAP1 COL17A1 JAM3 TAP2 FKRP IARS2 PEX1 C1QB ARSA PRKG1 SMAD7 EPHB2 SLC26A6 KCNH2 TRPC1 GOT2 TET3 NPNT BCAR1 HNRNPU FBN2 HSPB2 SSTR3 SORD IAPP CSNK2B KLK3 STRA6 WASF1 NDUFAF5 MEF2A SLC6A6

Column: tau-13-01-91-supplementary.pdf-42-RPS6KA1
Genes (42): MST1R H4C4 THBS4 JUP MAGEL2 FUS DEFB4A MGAM CX3CL1 VEGFD KCNMA1 FGG COL1A2 ARFGEF1 XBP1 GABRG2 PI4KB MLN POLG2 ATP7A PEX10 PHGDH UCP1 NDUFV2 CTSH HOXA5 SPARC CCR9 H4C8 NUP160 ELAVL1 SLC7A8 FCN3 SMN2 GRN MIOX SLAMF1 COX5A ACOX2 MDH2 SERPINA7 RYR2

Column: tau-13-01-91-supplementary.pdf-43-OSMR
Genes (45): MICA PLXNB2 PDHA1 WTIP ADSL PEX3 AREG DLK1 ACVRL1 RBBP8 ABCB7 GADD45A ZNF365 FTL H4C2 IFIT3 IVNS1ABP PEX13 SLC1A2 TLR1 CD63 CCL26 H4C11 ISG15 RAB11A PTPRQ GAMT LCOR H4C3 SLCO1B1 HBA1 H4C12 H4C15 H4C14 SEMA3E LAMB1 LRP4 NUCLEOLIN NAIP SLC29A1 MUC5AC FBL BECN1 ETS2 NUBPL

Column: tau-13-01-91-supplementary.pdf-44-UROS
Genes (43): DOCK8 MYOM2 DNASE1L3 MAT2A CNTNAP2 APEH MT-CO2 APOA4 AQP9 RPS6KA3 SERPINB1 HARS1 CDK9 LRP1 CD226 PTCH2 NCR3 NDUFB9 ASH1L APOA5 TBC1D24 CYC1 ALAS1 SMARCD1 DGUOK WNT3 NOD1 MORC2 ABCC9 KMT2B ADAM10 AP2M1 PTK2 PRNP PRDM1 SAT1 EEF1A2 LMBRD1 SHC1 A2M C1QBP XRCC3 CUX2

Column: tau-13-01-91-supplementary.pdf-45-TXNDC15
Genes (45): NDUFB3 RARG TFPI AURKA MAP2K2 TFF3 KLRD1 PIGN FCN2 PRDX3 SLC22A1 CACNA1B ZRSR2 MMAA CYP4A11 FOLH1 P2RY8 FOXG1 AGRN MRE11 PSMB4 NDUFS6 STAT6 CXCL11 SNRPB TXNRD2 PEX19 C2 TLR7 MGMT GTF2IRD1 KCNH1 MBD5 FIG4 PEX16 ERCC1 ESM1 LMNB2 PRDM2 PRKD2 CPA1 SERPINF1 IBSP PXK NEDD4L

Column: tau-13-01-91-supplementary.pdf-46-BRD2
Genes (41): MCCC2 NDRG1 TNFSF13 SPINT2 PLEK CCNB1 NSD2 PKM S100A10 H4C5 FLVCR1 SIL1 CKB SPEN HDC TNFRSF10A GCM2 ACTA1 TBL2 WWC1 H4C6 THRA PYY TIMMDC1 EXTL3 CCL17 H4C9 FNDC5 CRABP1 XRCC5 COMP PINK1 H4C13 CIZ1 CXCL14 DBH MXRA5 CNDP1 CYBC1 FOLR1 MYT1L

Column: tau-13-01-91-supplementary.pdf-47-PRX
Genes (46): SAMHD1 CD70 UGT1A9 ASAH1 UBA7 PRKAA1 MAVS IFNL3 ERBB4 RECQL4 PGK1 ZNRF1 LNPEP CISD2 CPB1 LPIN2 MAF EIF2S1 STIM1 CRAT MAP2 SLC13A1 BAK1 PITX2 AGO2 DAB2 CXCL13 SLC47A1 RHEB TSHR ATP4A DDAH1 IVD CARD14 LAMP2 MOG PLA2G4A DNM1L NINJ2 A2ML1 TNFSF8 IL17RD SOS1 NDUFAF8 KLRC2 GAS6

Column: tau-13-01-91-supplementary.pdf-48-WIPF1
Genes (38): IFI27 SEC24C SDHAF2 PDYN MCU ATR GBE1 GPR35 PRKCH TGM1 GRM7 SPINK5 CACNA1C CYP19A1 BTNL2 SFRP1 CILK1 KDM5B SH2D3A CLIP2 PPP1R15B HSD17B10 HJV CYP2C8 DHX34 EPHA4 ALDH7A1 RHOD GJB1 TNFRSF13B SIN3A CASZ1 OSGEP SHMT1 NDUFS7 LRP6 AHR PROK2

Column: tau-13-01-91-supplementary.pdf-49-VNN1
Genes (45): HABP2 IGFBP5 AQP5 C3AR1 HPSE PRKAG2 POLR1C DAXX NDUFA11 H2AX SMARCA2 PNPLA6 MYO5A GFER CACNA1G PCSK5 IL10RA CXCL5 TYMP LY96 ACY1 WIF1 AQP7 NDUFAF4 PNOC IL12RB1 LUZP1 ESR2 PNPLA3 SLC22A3 BLOC1S1 IDUA LMOD1 EXT2 IGF2R PLA2G1B BAMBI CKM HYLS1 GLDC TNFAIP2 COL4A2 NFAT5 TUBB NR1H3

Column: tau-13-01-91-supplementary.pdf-50-PURA
Genes (43): ATP1B1 PRODH2 FBXW11 ADORA3 S1PR1 NDUFB11 PLCG1 B3GLCT CTF1 DEPDC5 TBX21 FLAD1 SMO LGALS1 ZNF384 TBXA2R ISG20 SLC30A8 SEPSECS TRAF2 SPG7 SDHAF1 PRKCE DCC BMAL2 RBM10 PYCARD AXIN1 SEC61B KYAT1 CCN4 FGF21 CYP7A1 FABP4 SRF MERTK PLVAP NDE1 MAOB SHBG SYT1 COQ7 SERPINH1

Column: tau-13-01-91-supplementary.pdf-51-CACNA1H
Genes (41): FHL1 AMPD1 DUSP29 CHD3 ASTN2 ARNT STMN1 TACR3 PCDH19 CD27 ANXA8 ARNT2 PEX14 RAMP2 IFT81 NALCN NPC2 CYP21A2 TFF1 SMS ADAMTS9 CTSA CCR3 BAG1 SFPQ ANXA1 SAG SLC35C1 HNRNPK CPA6 MAN2B1 GYPB TP53RK VAMP2 XRCC6 DHX30 NID1 FBLN1 CAPN15 MKRN3 GNAQ

Column: tau-13-01-91-supplementary.pdf-52-LY6E
Genes (44): AQP11 IGF2BP2 BCL11B KIF14 LTBP4 ATP8B1 STX1B HSPA9 PCBD1 ACTG1 TYR MYO5B CYSLTR1 AIP GPX4 AP1S3 CUL3 FBP1 SS18 MADD C1R YARS1 BRCC3 BMPR2 CTSK KRT17 C1QC RHOB CRABP2 RORA S100A4 PDSS2 NT5E NDUFB10 NHERF2 PCM1 CPS1 CHD2 PPIA ACTN3 MSR1 VLDLR TRAM2 ALDH9A1

Column: tau-13-01-91-supplementary.pdf-53-VIPAS39
Genes (40): TMPRSS15 ELP4 FOXP2 ADK VCL RPS6 CCKAR GAP43 MCAM GRK2 PLD1 ATF6 CALB1 DPH1 PLIN2 GALNT3 LRP1B TRIB3 RIPK1 ALPI C2CD3 SLC26A3 HMOX2 ONECUT1 MMP13 DLST MAP3K5 KLF6 IL37 PKLR LRG1 IL1RAP DNA2 CLN5 ARHGAP24 CEACAM1 APOM SKP2 PDGFC IL10RB

Column: tau-13-01-91-supplementary.pdf-54-ITGAV
Genes (44): IRF2 VMP1 CCR4 ALDH1A2 PTGER4 NKX2-5 CDK5RAP2 NEUROD2 DYNC1H1 OPA1 ENTPD1 SLC3A2 CSNK2A1 CYP2J2 DNAH8 HOXA13 ICAM3 GRIA1 SLC5A6 LPAR1 CTBP1 NUP62 SSTR2 MYH7 SLCO2A1 RIPK3 SEC23B DYNLT1 GALE PLD3 SETDB1 TRAP1 ZMIZ1 NCK1 EIF2AK1 SARM1 CCL18 MTHFD1 TOR1A VCAN SP140 GALNS C4BPA GDAP1

Column: tau-13-01-91-supplementary.pdf-55-NSMCE2
Genes (46): RNASEH2C CEACAM6 SKIC3 CLMP LMNB1 REG1A GALT LRRK2 CLDN6 CYP2A6 SLC40A1 MEST TRIB1 PLOD1 PLCG2 SPEG SLC5A4 SEMA3F POLE GSS CMA1 TIA1 KLF15 PLAGL1 CACNA1D HHEX CTHRC1 GPLD1 FUT2 SLC15A1 MED12L LACC1 DAO PRDX4 PDPK1 ABCA12 GRM1 EPB41L1 SOCS2 PIGP PTPRU ISL1 GYS1 EPHA3 KMO ADM2

Column: tau-13-01-91-supplementary.pdf-56-BID
Genes (44): EFEMP2 SELPLG CPQ CYP27A1 UBA1 PSMG2 LIPA THBS2 ROS1 CDH13 TBC1D32 IQGAP1 IL17RA CACNG2 HLA-DRB3 PNLIP NPR3 FOXF1 ANKRD11 TUBA1A GAS1 CHD4 TFR2 CERT1 GABRA1 GLP1R BIRC3 GABRB3 PALS1 HEY2 SP100 CLDN3 AHSP ASPM RAB3GAP1 CRBN GNAI1 DSG1 WDR11 FKBP5 SLC10A1 CD52 ASB2 ATF4

Column: tau-13-01-91-supplementary.pdf-57-DCLRE1C
Genes (45): MSTN CA4 CLCN1 SLC6A12 ADD3 PFKM SCN4A AIM2 HEXA CAST DAG1 BACE1 BMAL1 PSEN2 MSI2 ANGPTL4 FBLN5 ADRA2A C1GALT1 TRIM21 TNFRSF12A KANK1 KNL1 ZBTB20 TMEM123 ZNF148 SLC1A3 ACVR2A SLC10A2 NCF2 ADORA2B DHCR24 RELN MUC4 CAPN1 KDM6B PHF8 APCS MT2A CS KIAA0319 AZU1 PCNT KDM5C MS4A1

Column: tau-13-01-91-supplementary.pdf-58-DDX6
Genes (44): PON2 TRPS1 HSF1 SORL1 XPC APOA2 TAOK1 SLIT3 COMMD5 PIM1 KIF5C USP18 GCKR CXCL6 ICOS KCNT1 ST3GAL3 CFD NAT1 BRDT L1CAM G6PC3 GP5 MIP PLXNA3 SLC6A2 KIR2DL4 FBLN2 PLXNB3 RFX5 CCN3 COG2 AMH PIEZO1 EFNB2 RAG2 DDX1 HPD APTX BBC3 SLC39A8 SLC1A4 PTGIR PRKDC

Column: tau-13-01-91-supplementary.pdf-59-CEACAM5
Genes (44): TWNK ADRA1A FERMT1 CGA LGALS2 CANX LCT STING1 GLO1 PRKAA2 DLG4 S1PR3 PPARD DRD1 IGFBP4 LRP8 NPAP1 ST3GAL4 HLA-DRB5 ITCH PSMD9 CLDN5 ELP2 TNFSF15 CHST14 STX3 TYRP1 OAT ADNP TNFRSF4 DCXR ADAMTSL4 NF2 MC1R P2RX3 C11orf65 SMARCA5 HTR1B WNT2B BANF1 ULK1 ARL6IP6 SERPINA6 FAM20A

Column: tau-13-01-91-supplementary.pdf-60-IFNAR1
Genes (44): OPRK1 MLST8 OTULIN CA5A APLNR LTBP1 PLA2G10 VASP STX11 HRH1 FGFR4 ENGASE CD99 SLC12A6 OXA1L NDNF NDUFB8 HSD3B2 GAL3ST1 HLA-DRA AKAP1 CHRNA4 H2BC21 NFATC1 ROCK1 USP8 SERPIND1 EPHA2 ADAMTS1 KCNJ18 TREH KRABD4 AOX1 PRRT2 PYGL GPIHBP1 RPS6KA5 MC4R RPTOR SLC25A4 CARD9 TNFRSF11A HTRA2 ACSF3

Column: tau-13-01-91-supplementary.pdf-61-CCNH
Genes (43): SLC11A1 PAWR HSD17B4 CIC PFKFB3 SORT1 PGAM2 TXNIP SIRT3 BEST1 YY1 NCAPH2 SSR4 LTA4H RGN NARS1 CYB5A PRSS8 VDAC1 FZD4 RAB27A LAGE3 CRK TNFRSF17 FCER2 HLA-DRB4 ASXL3 CD58 EIF4G1 ADAMTS5 SH3TC2 ARF6 OPRD1 PTPRJ EGR2 PTN TTN CTRL MYH6 EGLN3 LAMA1 COG6 DLD

Column: tau-13-01-91-supplementary.pdf-62-CTH
Genes (45): CD1A PSTPIP2 P4HB CPSF6 ADH1B UMPS ANK3 SLC6A1 ACACA HTRA1 INHBA ACP3 SLC19A3 FCHO1 MAP3K1 CENPF TPH1 CAMK2A ADRB3 NENF ABAT MUSK MAP2K4 UCN ATG16L1 ATP6AP2 SLC12A5 FADS1 GRM5 CAMK2G PTGER2 PTGES B3GAT1 ADAMTS4 ATP6V0A2 TAT ALX4 ADRA2B IHH TALDO1 RFXANK HPS1 RAB7A USP7 PIGR

Column: tau-13-01-91-supplementary.pdf-63-NARS2
Genes (44): FMN1 CCNG1 PNMT HSD11B1 UBE3B FGL2 SIRT6 RGS2 MAZ SOX5 CACNA1E STK39 TRIB2 ATG5 ARHGAP45 TCF12 FEN1 TFAP2B MMAB UNC13D GABBR1 MEP1B HAS2 IL36R STX16 GABBR2 NECTIN1 EMX2 HOXA11 SPTLC2 TGFBI MCPH1 CASP5 TYRO3 TFAM POU4F1 LITAF ORAI1 NLRC4 UCP3 MC2R CA3 SYCE2 HSPA1B

Column: tau-13-01-91-supplementary.pdf-64-ARAP1
Genes (44): EGLN1 AFG2A AP2S1 NLRP6 PRKACA ATP1A2 AVPR1A GPS2 DHODH TLR6 NBEAL2 ASGR2 SLC7A11 PRKAB1 ST8SIA2 SLC6A13 HYAL1 TPD52 HDAC5 NSD3 PDGFD BLVRB TNFRSF6B GNLY CXADR LONP1 ALOX15 MTTP H6PD SERPINA4 MAPK8IP1 RBX1 CRHR2 CDC5L KIR2DS4 CLN3 TBX4 MAPK7 DCTN1 CD82 SLC16A1 TNFRSF25 NFIX CHRNA7

Column: tau-13-01-91-supplementary.pdf-65-WNT3A
Genes (44): AICDA ZFP36L1 CNP ZNF687 CREBZF POLD1 DCX MCM5 ASGR1 SPHK1 HLA-DMA CSF2RB FZD1 SELENON MTFMT CD248 SLC28A2 TAF6 CD177 NHERF4 CTNNA1 TBC1D20 TMPO WASHC5 TP53BP1 DACH1 CANT1 GLRX AXIN2 NBEA MUC6 RNASEH2B XYLT1 MT-ND4L ST6GAL1 IRF9 UBE2I BRPF1 P2RX4 ALDH4A1 SNAI2 PHYH PSIP1 FAT1

Column: tau-13-01-91-supplementary.pdf-66-CBX5
Genes (42): KRT16 LRPAP1 CDKAL1 MYOC MLANA SMPD2 CD160 ACSL6 RECK PDLIM1 CDH17 GJA4 CACNA2D1 FASN GRIK2 NUDT6 COL6A2 JAG2 AHCY SREBF2 EDN2 NFKBIL1 EHMT2 RPGR ST3GAL2 FDFT1 MPDZ DDIT4 ABCG8 BARD1 CHD1 RAP1A PPP2R1A TNS1 CES1 RRAS2 HMGCS2 IFNAR2 ZMPSTE24 AMPD3 FCN1 EMC1

Column: tau-13-01-91-supplementary.pdf-67-WTAP
Genes (44): IFNGR2 FRZB TUBG1 FRRS1L RAD51B TARDBP IL27 FZD3 UNC13B MED25 ZC3H12A JUNB SLC5A11 CAPN2 NNMT KLF5 MLC1 CCL20 PROS1 VCP PLP1 TELO2 TLR8 FNIP1 HIVEP2 KLF2 FSHR ALDH18A1 ATL1 ITGA1 RICTOR MSRA MSN APIP EEF1A1 AGL HTT FKBP4 SLC35A2 ICAM2 NSDHL PIBF1 FST TRPM7

Column: tau-13-01-91-supplementary.pdf-68-TRIP4
Genes (41): LIN28B DNAAF1 LOC112694756 XPA ERCC3 BCL11A SEPTIN5 SLC5A3 MUC7 TBL1X MAP2K3 CTSC PHACTR1 ACAA1 VPS13A ARF1 TGOLN2 LGALS9 STAM PAPPA2 INSL3 ACTN1 UNC5B MILR1 RAPGEF3 SLC18A2 PURB TBXAS1 TRH CDH15 NXN FFAR2 IRAK3 SCN3A PRDX5 DLG1 RLBP1 CEP128 RNF216 ANKH MTMR6

Column: tau-13-01-91-supplementary.pdf-69-PNPO
Genes (44): GDF5 RBCK1 CD83 LGMN HLA-DQA2 TNNT1 CALCR LAG3 MDM4 MT3 ANG SLC25A11 EXOC5 GLYAT P2RY1 RFXAP IL15RA NONO PQBP1 METTL14 ASPA ARRB2 AP1S2 RAD50 BCKDHB CLOCK TAB2 ENPP2 C1QTNF3 LAP3 SMARCC1 JUND CLN6 LAMC1 DIO2 HIVEP1 EMG1 COL12A1 TUBB3 DUSP19 MFGE8 SNRNP70 CAMK2B AP4M1

Column: tau-13-01-91-supplementary.pdf-70-TRIM72
Genes (44): PIAS1 PDE4B UNC5C MMP10 HEXB HRG KIF15 PRDX6 TRPA1 HES1 GCGR RCAN1 AIMP1 CELA2A ERVW-1 PIN1 CEP152 CEP85L TWIST1 APOBEC3G ERCC5 MICB DCAF8 NAB2 HMGA1 CHRNA1 MSLN BRAT1 CTSF CCNF MED1 CTU2 KAT7 RPE65 CDC45 PRPH P2RY2 OGDH HYDIN HGFAC EN1 DGKQ SPART NRTN

Column: tau-13-01-91-supplementary.pdf-71-PHOX2B
Genes (43): CASP6 HLA-E ELMO1 ACADSB CLPB TNFRSF10D ACAN REV3L BMPR1A MALT1 CHAMP1 ADPRH KHK MARS1 KCNQ5 BPTF CCL22 ZEB1 NR0B2 CSK RIPK4 BACH2 JAGN1 NIN NFKB2 SLC2A10 NEB GPBAR1 AKR7A2 CACNB4 GEMIN4 UPB1 HIBCH MAP3K11 JARID2 NRP2 ADD2 CAV3 SLC29A4 MMADHC UBAC2 CYP11B1 PNPT1

Column: tau-13-01-91-supplementary.pdf-72-ADH1C
Genes (41): ECHS1 PER2 SYNE1 OXTR GCLM CAPN3 USP9X IL36G MAP1B RAB18 SLC25A19 WWP2 MEF2D CADPS FABP7 LTB4R MSX2 LGI1 PIGT UNC80 GCLC NOTCH4 SLC52A3 RO60 POMT1 SPTBN1 BTG2 POLH B4GALT1 PRPF8 F2RL2 CREB3L1 BLZF1 VSNL1 PTPRD F2RL3 MED12 FERMT3 KCNQ3 DLC1 SHOC2

Column: tau-13-01-91-supplementary.pdf-73-PRKCQ
Genes (43): EIF6 ASCC1 SLC23A2 COL6A3 LIG1 LAMP1 ALKBH5 ZFP36 CYSLTR2 UGT1A6 MTMR3 GPNMB ABCA4 C5AR2 PARD3B TMEM240 VSIG4 ATXN10 GOLM1 SLC9A2 TMSB4X GARS1 CD276 MUC16 RHD WDR72 RBPJ PTGER1 PTAFR SOAT1 PTPN12 SCN10A ACOX1 ATP5F1A ANGPTL2 HNRNPA2B1 PCSK6 IRS4 AK2 TRADD RAB6A CEACAM3 PAX7

Column: tau-13-01-91-supplementary.pdf-74-UBC
Genes (44): GHRH ADAM12 BLVRA MATN3 TGFBR3 ARSB GHSR PSAT1 FGF9 SNRPA FCGRT CXCR6 TRAPPC10 POMT2 FAM20C RIT1 CNR2 PROZ FMOD MUTYH FAAH PSMB10 M6PR COL6A1 GPD1 LZTR1 LGR4 NHP2 LAT2 BUD23 RPL22 GPT2 NEDD4 FARSB SPRY1 NOX1 POLR3A GPR151 BGN MLH3 AARS1 IL2RG HDAC7 LIN28A

Column: tau-13-01-91-supplementary.pdf-75-HSP90B1
Genes (46): SERPINA5 TNFRSF13C KLK6 ADIPOR1 PRG4 STOM DSC2 CSN1S1 FPR1 P2RX2 SP3 HORMAD2 RPA1 CYP4F2 PIGG GP2 OSTM1 TUBB4A PLIN1 CNTN2 DR1 KRT1 INHA EXT1 DDN KLHL7 PDE3A POT1 HLCS ATXN2 COG7 KLRC4 NLRC5 ADCY1 CYB5R3 NEFH LOXL2 HSP90AB1 COL5A2 IL32 ID3 PRDX2 NDUFA5 RBMS1 SLC11A2 PLTP

Column: tau-13-01-91-supplementary.pdf-76-PALLD
Genes (45): ZFYVE9 SLC2A5 TOP3A UBA5 PAF1 DBN1 SYN3 COL8A1 ZFPM1 SPARCL1 PDK1 CCL7 MID1 TRAF5 OMG CPLX1 PCSK1 PPP1R15A CXCL17 RAD9A TK2 LPO HP1BP3 TOLLIP CCL21 CDK10 C4BPB H1-0 CAV2 VAV3 WNT1 HNRNPA1 S100A6 HAO1 BTG1 MT-ATP8 SUCLG1 BRSK2 YWHAQ EIF2AK4 CHST11 RAPGEF1 PTK7 ANK2 MTRFR

Column: tau-13-01-91-supplementary.pdf-77-ROCK2
Genes (43): SCD NGB TCOF1 NOP10 EBP GPR68 GPR55 NCK2 REG3G TPM3 GDF3 SART1 ACKR3 NRXN1 PENK SEMA6A LGALS4 QPRT NCAPG2 TIAM1 STUB1 PPM1D IREB2 ITPKC MTMR2 MEIS2 FAAP24 AFG3L2 RAB7B MAP3K8 PDP1 ARHGEF12 TNFAIP6 FADS2 ATP2B4 TBCD SLC23A1 SULT2A1 ELMOD2 NR2F2 ADCY3 KCNK3 VIPR1
